Paper: PMC13496153
Gene lists read by software from the paper's tables and supplementary files (Rummagene). Names were converted to human gene symbols, whatever the organism studied; row order is not kept.

Column: ADVS-9999-e77161-s004.xlsx-Table_S5-Table_S5_the_primer_sequences_for_qRT-PCR
Genes (7): USP30 NBR1 PEX19 PEX3 PEX14 ABCD3 PEX5
